Gene lists read by software from the paper's tables and supplementary files (Rummagene). Names were converted to human gene symbols, whatever the organism studied; row order is not kept.

Genes (7): ADAMTS18 CDH7 CER1 HOXC6 HOXC8 PSMA5 SOX9
Column: 1471-2156-11-112.nxml--Gene
Caption: of animals. Nine were significantly associated (P ≤ 0.05) with the kyphosis defect (Table **4**)  Candidate gene SNP marker associations and estimated effects in the F2 population of swineCDH7CER1PSMA5HOXC6HOXC8ADAMTS18SOX9

Genes (17): ADAMTS18 CDH7 CER1 COMP CUL7 ELOVL2 HAPLN1 HOXC6 HOXC8 KCNN2 LIX1L PLOD1 RUNX2 RYR1 SLC26A2 SOS1 SOX9
Column: 1471-2156-11-112-S2.XLSX-Additional_file_2-Unnamed_4
Caption: 16 candidate genes. The markers and their genomic positions are shown in Additional file **2**  Additional file 2SNPs identified in candidate genes for kyphosis in swine. Primer sequences, location and dbSNP numbers for SNPs identified in candidate genes. Minor allele frequencies are provided for SNPs that were genotyped  Click here for file

Paper: PMC3018398
